Source: Rummagene, which extracts columns of genes from supplementary tables. Genes are given as human symbols even where the study used another organism, and not in the table's order.

Genes (279): ABCF2 ACACA ACACB ACADM ACTB AFG3L2 AIFM1 AKAP8 AKAP8L ALB ALDOA ALG1 ALG2 ANTXR1 APOL2 ASPH ATAD3A ATG9A ATG9B ATP1A1 ATP2A2 ATP2C1 ATP5F1A ATP5F1B ATP5F1C ATP5ME ATP5PO ATXN2L AURKB BAG2 BAG3 BCKDHA BNIP3 BSG BTAF1 CANX CCT3 CCT8 CDC42EP1 CHAMP1 CHCHD5 CHP1 COX4I1 COX5A COX7B CPS1 CSTB CXCR4 DBT DDX3X DERL2 DNAJA1 DNAJA2 DNAJA3 DNAJB12 DNAJC16 DPM1 DSP DTWD2 DYNC1H1 EEF1A1 EEF1E1 EEF1G EEF2 EMD ENDOD1 ENO1 ENTREP1 EPRS1 ERF ERH ESYT2 FAF2 FAM120A FAR1 FARSA FOXP3 FXR1 G3BP1 G3BP2 GALK1 GANAB GAPDH GBF1 GCDH GEMIN6 GNG12 GOSR1 GPX8 HAX1 HEATR1 HEATR6 HIGD1A HLA-A HLA-B HNRNPF HNRNPM HRNR HSP90AA1 HSP90AB1 HSPA5 HSPA8 HSPA9 HSPB1 HSPB8 HSPD1 ICAM1 IGBP1 INF2 IPO9 IRAK1 KARS1 KPNB1 KRT1 KRT18 KRT19 KRT2 KRT7 KRT8 KRT9 LARP1 LAS1L LCK LDHB LGALS1 LPCAT1 LRP10 MAP7 MAT2A MCCC1 MCCC2 MCM7 MICOS13 MLF2 MON2 MRPS12 MSH6 MYH9 MYL6 MYPN NAMPT NAV1 NCAPH NCLN NDUFA5 NDUFS3 NME1 NOTCH1 NOTCH2 NPR1 NUFIP2 NUP107 P4HA1 PABPC1 PC PDCD6 PDHA1 PFDN2 PFKL PGAM5 PGRMC1 PHGDH PI4K2B PLEC POLD3 POLR1C PPIA PRDX1 PRKDC PRSS56 PSMC1 PSMC2 PSMC4 RAB13 RAF1 RAP1B RCN1 RCN2 RNF13 RNF5 RPL10 RPL11 RPL13 RPL18A RPL19 RPL21 RPL23 RPL24 RPL27A RPL37 RPL38 RPL7 RPLP1 RPN1 RPS10 RPS11 RPS12 RPS14 RPS15A RPS16 RPS18 RPS20 RPS23 RPS25 RPS27 RPS27L RPS29 RPS3 RPS5 RPS6 RPS8 RPS9 SCAMP3 SCD SDF2L1 SDF4 SEC13 SEC61B SERPINH1 SLC16A3 SLC1A5 SLC25A10 SLC25A13 SLC25A3 SLC25A5 SLC39A10 SLC39A6 SLC3A2 SLC7A5 SMC4 SMOC1 SNRPD2 SNRPF SPTLC1 SQSTM1 SRPRB SSR1 SSR3 SSR4 TCP1 TECR TFRC TIMM50 TMEM201 TMEM209 TMEM41B TPM2 TRAFD1 TRIM28 TRIM29 TTC27 TUBA1B TUBA4A TUBA4B TUBB TUBB2A TUBB3 TUBB4A TUBB4B TUBB6 TUBG1 TUFM UBA52 UBAC2 UBAP2L UBE2G2 UBIAD1 UBL4A UQCRQ VAMP3 VIM VPS4A WWP2 XPO1 YBEY YIF1A YME1L1 YTHDF2 YY1
Column: 41467_2021_26999_MOESM4_ESM.xlsx-Proteins-Gene_Symbol
Caption: a Redistribution of ATG9A and TMEM4**1**  Supplementary Data 1

Genes (288): ABCF2 ACACA ACACB ACADM ACTB ADGRG2 AFG3L2 AIFM1 AKAP8 AKAP8L ALB ALDOA ALG1 ALG2 ANTXR1 APOL2 ASPH ATAD3A ATG9A ATG9B ATP1A1 ATP2A2 ATP2C1 ATP5F1A ATP5F1B ATP5F1C ATP5ME ATP5PO ATXN2L AURKB BAG2 BAG3 BCKDHA BNIP3 BSG BTAF1 CANX CCT3 CCT8 CDC42EP1 CHAMP1 CHCHD5 CHP1 COX4I1 COX5A COX7B CPS1 CSTB CTAG1B CXCR4 DBT DDX3X DERL2 DNAJA1 DNAJA2 DNAJA3 DNAJB12 DNAJC16 DPM1 DSP DTWD2 DYNC1H1 EEF1A1 EEF1E1 EEF1G EEF2 EMD ENDOD1 ENO1 ENTREP1 EPRS1 ERF ERH ESYT2 FAF2 FAM120A FAR1 FARSA FOXP3 FXR1 G3BP1 G3BP2 GALK1 GANAB GAPDH GBF1 GCDH GCN1 GEMIN6 GNG12 GOSR1 GPX8 HAX1 HBA1 HEATR1 HEATR6 HGH1 HIGD1A HLA-A HLA-B HNRNPF HNRNPM HRNR HSP90AA1 HSP90AB1 HSPA1A HSPA5 HSPA8 HSPA9 HSPB1 HSPB8 HSPD1 ICAM1 IGBP1 INF2 IPO9 IRAK1 KARS1 KPNB1 KRT1 KRT18 KRT19 KRT2 KRT7 KRT8 KRT9 LARP1 LAS1L LCK LDHB LGALS1 LPCAT1 LRP10 MAP7 MAT2A MCCC1 MCCC2 MCM7 MCRIP1 MCRIP2 MISP MLF2 MON2 MRPS12 MSH6 MYH9 MYL6 MYPN NAMPT NAV1 NCAPH NCLN NDUFA5 NDUFS3 NME1 NOTCH1 NOTCH2 NPR1 NUFIP2 NUP107 P4HA1 PABPC1 PC PDCD6 PDHA1 PFDN2 PFKL PGAM5 PGRMC1 PHGDH PI4K2B PLEC POLD3 POLR1C PPIA PRDX1 PRKDC PRSS56 PSMC1 PSMC2 PSMC4 RAB13 RAF1 RAP1B RCN1 RCN2 RNF13 RNF5 RPL10 RPL11 RPL13 RPL18A RPL19 RPL21 RPL23 RPL24 RPL27A RPL37 RPL38 RPL7 RPLP1 RPN1 RPS10 RPS11 RPS12 RPS14 RPS15A RPS16 RPS17 RPS18 RPS20 RPS23 RPS25 RPS27 RPS27L RPS29 RPS3 RPS5 RPS6 RPS8 RPS9 SCAMP3 SCD SDF2L1 SDF4 SEC13 SEC61B SERPINH1 SLC16A3 SLC1A5 SLC25A10 SLC25A13 SLC25A3 SLC25A5 SLC39A10 SLC39A6 SLC3A2 SLC7A5 SMC4 SMOC1 SNRPD2 SNRPF SPTLC1 SQSTM1 SRPRB SSR1 SSR3 SSR4 TCP1 TECR TFRC TIMM50 TMEM201 TMEM209 TMEM41B TPM2 TRAFD1 TRIM28 TRIM29 TTC27 TUBA1B TUBA4A TUBA4B TUBB TUBB2A TUBB3 TUBB4A TUBB4B TUBB6 TUBG1 TUFM UBA52 UBAC2 UBAP2L UBE2G2 UBIAD1 UBL4A UQCRQ VAMP3 VIM VPS4A WWP2 XPO1 YBEY YIF1A YME1L1 YTHDF2 YY1
Column: 41467_2021_26999_MOESM4_ESM.xlsx-Sheet1-Unnamed_1
Caption: a Redistribution of ATG9A and TMEM4**1**  Supplementary Data 1

Genes (287): ABCF2 ACACA ACACB ACADM ACTB ADGRG2 AFG3L2 AIFM1 AKAP8 AKAP8L ALB ALDOA ALG1 ALG2 ANTXR1 APOL2 ASPH ATAD3A ATG9A ATG9B ATP1A1 ATP2A2 ATP2C1 ATP5F1A ATP5F1B ATP5F1C ATP5ME ATP5PO ATXN2L AURKB BAG2 BAG3 BCKDHA BNIP3 BSG BTAF1 CANX CCT3 CCT8 CDC42EP1 CHAMP1 CHCHD5 CHP1 COX4I1 COX5A COX7B CPS1 CSTB CTAG1B CXCR4 DBT DDX3X DERL2 DNAJA1 DNAJA2 DNAJA3 DNAJB12 DNAJC16 DPM1 DSP DTWD2 DYNC1H1 EEF1A1 EEF1E1 EEF1G EEF2 EMD ENDOD1 ENO1 ENTREP1 EPRS1 ERF ERH ESYT2 FAF2 FAM120A FAR1 FARSA FOXP3 FXR1 G3BP1 G3BP2 GALK1 GANAB GAPDH GBF1 GCDH GCN1 GEMIN6 GNG12 GOSR1 GPX8 HAX1 HBA1 HEATR1 HEATR6 HGH1 HIGD1A HLA-A HLA-B HNRNPF HNRNPM HRNR HSP90AA1 HSP90AB1 HSPA1A HSPA5 HSPA8 HSPA9 HSPB1 HSPB8 HSPD1 ICAM1 IGBP1 INF2 IPO9 IRAK1 KARS1 KPNB1 KRT1 KRT18 KRT19 KRT2 KRT7 KRT8 KRT9 LARP1 LAS1L LCK LDHB LGALS1 LPCAT1 LRP10 MAP7 MAT2A MCCC1 MCCC2 MCM7 MCRIP1 MCRIP2 MISP MLF2 MON2 MRPS12 MSH6 MYH9 MYL6 MYPN NAMPT NAV1 NCAPH NCLN NDUFA5 NDUFS3 NME1 NOTCH1 NOTCH2 NPR1 NUFIP2 NUP107 P4HA1 PABPC1 PC PDCD6 PDHA1 PFDN2 PFKL PGAM5 PGRMC1 PHGDH PI4K2B PLEC POLD3 POLR1C PPIA PRDX1 PRKDC PRSS56 PSMC1 PSMC2 PSMC4 RAB13 RAF1 RAP1B RCN1 RCN2 RNF13 RNF5 RPL10 RPL11 RPL13 RPL18A RPL19 RPL21 RPL23 RPL24 RPL27A RPL37 RPL38 RPL7 RPLP1 RPN1 RPS10 RPS11 RPS12 RPS14 RPS15A RPS16 RPS18 RPS20 RPS23 RPS25 RPS27 RPS27L RPS29 RPS3 RPS5 RPS6 RPS8 RPS9 SCAMP3 SCD SDF2L1 SDF4 SEC13 SEC61B SERPINH1 SLC16A3 SLC1A5 SLC25A10 SLC25A13 SLC25A3 SLC25A5 SLC39A10 SLC39A6 SLC3A2 SLC7A5 SMC4 SMOC1 SNRPD2 SNRPF SPTLC1 SQSTM1 SRPRB SSR1 SSR3 SSR4 TCP1 TECR TFRC TIMM50 TMEM201 TMEM209 TMEM41B TPM2 TRAFD1 TRIM28 TRIM29 TTC27 TUBA1B TUBA4A TUBA4B TUBB TUBB2A TUBB3 TUBB4A TUBB4B TUBB6 TUBG1 TUFM UBA52 UBAC2 UBAP2L UBE2G2 UBIAD1 UBL4A UQCRQ VAMP3 VIM VPS4A WWP2 XPO1 YBEY YIF1A YME1L1 YTHDF2 YY1
Column: 41467_2021_26999_MOESM4_ESM.xlsx-Sheet1-Unnamed_2
Caption: a Redistribution of ATG9A and TMEM4**1**  Supplementary Data 1

Paper: PMC8605025
